Gene lists read by software from the paper's tables and supplementary files (Rummagene). Names were converted to human gene symbols, whatever the organism studied; row order is not kept.

Genes (125): ABLIM1, ADAM33, ADAMTS2, AHNAK2, ALDH1L2, ALPK2, ALS2CL, ANOS1, ANXA11, ARHGAP42, ATF3, BCL11B, BDNF, BHLHE40, BMPER, CA3, CABLES1, CAVIN1, CCDC3, CCN4, CD44, CDC42EP1, COL1A1, COL5A1, COL5A3, CPEB2, CPNE4, CPT1A, CREB3L1, CRYGS, CSMD3, DLX3, DNAJC12, DOC2B, DUSP10, EDIL3, EFEMP2, EGR1, EHD2, EMILIN2, EPHX1, EPSTI1, FHOD3, GADD45B, GATA2, GJA3, GLIPR1, HAPLN3, HMOX1, ID3, IGFBP4, IL1RAPL1, INSYN1, JDP2, KCNQ5, KLF4, KLHL4, L1CAM, LDLRAD3, LRRC8C, MAMDC2, MCAM, MDFI, MFAP4, MME, NAV3, NDRG1, NDST3, NETO1, NFIC, NGFR, NPL, NUPR1, NXPH3, ONECUT2, OSMR, OSR2, PAPPA, PCDH10, PCSK2, PENK, PGF, PLEKHA5, PLK2, PLP2, PRAG1, PTGER3, PTGES, QRFPR, RCAN3, RELN, RGPD6, ROBO1, RSPO4, RUNX3, RXRA, S100A10, S100A11, SAMD8, SCG2, SELENOP, SEMA3F, SEZ6L2, SKIDA1, SLC1A5, SLC27A6, SLC3A2, SLC7A11, SLC7A7, SLC8B1, SNAI1, SPEG, SPTSSB, SSC5D, STMN2, SYT6, TBX3, TIMP1, TMEM100, TNFRSF10D, TPCN1, TRIB3, TRIQK, TSPAN2, UAP1L1
Column: mmc5.xlsx-kmeans_cluster5_dBase-gene_id; mmc5.xlsx-kmeans_cluster5_dBase-gene_name

Genes (150): ABCG2, ACBD7, ADAMTS15, ADGRL4, ADGRV1, AIG1, ALDH1L1, ALPL, ANK1, ANKRD18A, ANKRD33B, ARHGEF26, ARL4A, ARSL, ASTN1, ATP1A2, B3GAT1, BEX1, C3orf52, CA14, CA4, CADM3, CAMKV, CCDC85C, CCDC88C, CD82, CDH4, CELSR1, CHD9NB, CKB, COL18A1, COL4A6, COL9A1, CRB2, CTNNA2, CXADR, DGAT2, DMD, DOCK3, EIF4A3, ENPP4, EPHB1, FGF13, FGFBP3, FIGNL2, FKBP1A, FSTL4, FUT9, FZD6, GABRB2, GALNT16, GBX2, GCNT1, GNG7, GPM6A, GPR19, GRAMD1B, GRIA3, HRC, ICAM1, IGDCC3, IGFBPL1, IKZF2, ITGA7, ITM2A, JPH2, KIAA1671, KIF5C, KSR1, LAMC3, LIN28A, LIN28B, LIPG, LRATD1, LRP2, LRRN2, LSR, LYN, MAPK15, MAT1A, MCF2L, MNX1, NECAB2, NEFL, NEFM, NFAM1, NLGN3, NTM, NUP210, NXPH2, PDPN, PHLPP1, PLCH1, PLD5, PNMA2, POU2F1, POU6F2, PRKAA2, PROM1, PTPRB, RAB3IP, RASGEF1B, RBFOX1, RGMA, RIC3, RPRM, RUBCNL, RYR1, RYR2, SALL4, SEC14L6, SEMA3A, SHISAL2B, SLC15A3, SLC1A1, SLC1A3, SLC35F1, SLC39A8, SLITRK5, SMOC1, SOX13, SOX2, SOX21, SP8, ST6GALNAC5, STAC, STX3, SULF1, SULT1C2, SYT10, TAFA5, TCERG1L, TESC, TIMCC, TIMP4, TJP2, TM7SF2, TMEM178A, TMEM88, TNIK, TOX3, TRABD2A, TRABD2B, TSPAN18, TTYH1, UGCG, VAMP8, WDR72, WFIKKN1, XKR4
Column: mmc5.xlsx-kmeans_cluster6_dBase-gene_id

Genes (150): ABCG2, ACBD7, ADAMTS15, ADGRL4, ADGRV1, AIG1, ALDH1L1, ALPL, ANK1, ANKRD18A, ANKRD33B, ARHGEF26, ARL4A, ARSL, ASTN1, ATP1A2, B3GAT1, BEX1, C3orf52, CA14, CA4, CADM3, CAMKV, CCDC85C, CCDC88C, CD82, CDH4, CELSR1, CKB, COL18A1, COL4A6, COL9A1, CRB2, CTNNA2, CXADR, DGAT2, DMD, DOCK3, EIF4A3, ENPP4, EPHB1, FGF13, FGFBP3, FIGNL2, FKBP1A, FSTL4, FUT9, FZD6, GABRB2, GALNT16, GBX2, GCNT1, GNG7, GPM6A, GPR19, GRAMD1B, GRIA3, HRC, ICAM1, IGDCC3, IGFBPL1, IGSF9B, IKZF2, ITGA7, ITM2A, JPH2, KIAA1671, KIF5C, KSR1, LAMC3, LIN28A, LIN28B, LIPG, LRATD1, LRP2, LRRN2, LSR, LYN, MAPK15, MAT1A, MCF2L, MNX1, NECAB2, NEFL, NEFM, NFAM1, NLGN3, NTM, NUP210, NXPH2, PDPN, PHLPP1, PLCH1, PLD5, PNMA2, POU2F1, POU6F2, PRKAA2, PROM1, PTPRB, RAB3IP, RASGEF1B, RBFOX1, RGMA, RIC3, RPRM, RUBCNL, RYR1, RYR2, SALL4, SEC14L6, SEMA3A, SHISAL2B, SLC15A3, SLC1A1, SLC1A3, SLC35F1, SLC39A8, SLITRK5, SMOC1, SOX13, SOX2, SOX21, SP8, ST6GALNAC5, STAC, STX3, SULF1, SULT1C2, SYT10, TAFA5, TCERG1L, TESC, TIMCC, TIMP4, TJP2, TM7SF2, TMEM178A, TMEM88, TNIK, TOX3, TRABD2A, TRABD2B, TSPAN18, TTYH1, UGCG, VAMP8, WDR72, WFIKKN1, XKR4
Column: mmc5.xlsx-kmeans_cluster6_dBase-gene_name

Genes (254): ACAP1, ACOXL, ADAMTS16, ADGRB2, ADSS1, AK4, ALDH3A2, ALDOC, ANKRD24, AP3B2, APOE, ARHGAP8, ARHGEF35, ARHGEF5, ATCAY, ATP8B3, BEND4, C1GALT1, C1orf115, CADM2, CALN1, CAMSAP3, CARMIL2, CBLN1, CBR1, CCKBR, CD40, CDCP1, CDH1, CDH23, CEBPB, CHGA, CHST9, CNKSR1, CNMD, CNTNAP2, CRABP1, CRIPTO, CRIPTO3, CRLF1, CSMD2, CYP27A1, CYP2S1, DEF6, DERL3, DKK4, DLG2, DNASE2, DNMT3B, DPYSL3, DSEL, DTX3, ECHDC2, EEF1A2, ELOVL7, ENPP5, ENTREP1, EPCAM, EPHA1, EPHX3, ERBB2, ERVH48-1, ESRP1, ETV1, F11R, FERMT1, FEZF1, FGD5, FGFR3, FHIP1A, FMNL1, FUT1, FZD4, GABRA5, GALNT3, GALNT6, GCNT2, GDF3, GDPD2, GFPT2, GLB1L3, GPR176, GPR37, GPRIN3, GRB7, GRID2, GRIK3, GRM4, HERC6, HHLA1, HLA-B, HLA-DOA, HLA-DQB1, HLTF, HPN, HRH2, HSD11B2, HSD17B4, HSPB8, HTR7, ICOSLG, IER3, IFI30, IFITM1, IFNLR1, IRF6, ITPR3, JMY, JPH4, KCNK6, KCNQ3, KDR, KIF21B, KIF5A, KLKB1, KLRG2, L1TD1, LARGE2, LCK, LHFPL4, LLGL2, LMO3, LRRK1, MACC1, MAGI2, MAL2, MALL, MAN2A1, MAP3K21, MAP7, MARVELD2, MBP, MEIOC, MEIS3, MFGE8, MICB, MLXIPL, MMP25, MOCOS, MUC3A, MYCL, MYORG, NANOG, NBEAL2, NCAN, NDUFC2-KCTD14, NECAB1, NIBAN1, NKAIN1, NLGN4X, NMRK2, NMU, NODAL, NOS1, NOVA2, NQO2, NSUN7, OCIAD2, OCLN, OGDHL, OLFML2A, P2RY1, PALS2, PAPLN, PAQR5, PATJ, PBX3, PCMTD1, PCSK1, PDK1, PHF11, PIM2, PLA2G2A, PLAAT3, PLP1, PLPP2, PLPPR5, PODXL, POU5F1, PPM1J, PPP1R16B, PPP2R2B, PPP2R2C, PRDM14, PRODH, PYCARD, RAB11FIP4, RAB25, RAB38, RAB3B, RBM47, RET, RGL3, RHBDF1, RHBDF2, SACK1B, SACK1G, SCG3, SCNN1A, SEL1L3, SERPINE2, SH3GL3, SHFL, SKIL, SLC12A8, SLC22A15, SLC43A1, SLC47A1, SLC9A7, SLCO4A1, SLFN13, SMPDL3B, SNX16, SPINT1, SPINT2, SPMIP5, SPOCK1, SRD5A3, SRRM3, SSC4D, SSH3, STC2, STEAP2, STEAP3, STK32A, SUSD2, SYNE4, SYT13, SYT2, TAP1, TBC1D2, TBC1D8B, TESMIN, THBS2, TMBIM1, TMEM154, TMEM59L, TPD52, TPST2, TRAF3IP2, TRERF1, UGP2, UNC13A, VASH2, VAT1L, VLDLR, WIPF3, YBX2, YPEL3, ZDHHC22, ZNF677, ZNF836, ZSCAN10, ZYG11A
Column: mmc5.xlsx-kmeans_cluster7_dBase-gene_id

Genes (251): ACAP1, ACOXL, ADAMTS16, ADGRB2, ADSS1, AK4, ALDH3A2, ALDOC, ANKRD24, AP3B2, APOE, ARHGAP8, ARHGEF35, ARHGEF5, ATCAY, ATP8B3, BEND4, C1GALT1, C1orf115, CADM2, CALN1, CAMSAP3, CARMIL2, CBLN1, CBR1, CCKBR, CD40, CDCP1, CDH1, CDH23, CEBPB, CHGA, CHST9, CNKSR1, CNMD, CNTNAP2, CRABP1, CRIPTO, CRIPTO3, CRLF1, CSMD2, CYP27A1, CYP2S1, DEF6, DERL3, DKK4, DLG2, DNASE2, DNMT3B, DPYSL3, DSEL, DTX3, ECHDC2, EEF1A2, ELOVL7, ENPP5, ENTREP1, EPCAM, EPHA1, EPHX3, ERBB2, ERVH48-1, ESRP1, ETV1, F11R, FERMT1, FEZF1, FGD5, FGFR3, FHIP1A, FMNL1, FUT1, FZD4, GABRA5, GALNT3, GALNT6, GCNT2, GDF3, GDPD2, GFPT2, GLB1L3, GPR176, GPR37, GPRIN3, GRB7, GRID2, GRIK3, GRM4, HERC6, HHLA1, HLA-B, HLA-DOA, HLA-DQB1, HLTF, HPN, HRH2, HSD11B2, HSD17B4, HSPB8, HTR7, ICOSLG, IER3, IFI30, IFITM1, IFNLR1, IRF6, ITPR3, JMY, JPH4, KCNK6, KCNQ3, KDR, KIF21B, KIF5A, KLKB1, KLRG2, L1TD1, LARGE2, LCK, LHFPL4, LLGL2, LMO3, LRRK1, MACC1, MAGI2, MAL2, MALL, MAN2A1, MAP7, MARVELD2, MBP, MEIOC, MEIS3, MFGE8, MICB, MLXIPL, MMP25, MOCOS, MUC3A, MYCL, MYORG, NANOG, NBEAL2, NCAN, NDUFC2-KCTD14, NECAB1, NIBAN1, NKAIN1, NLGN4X, NMRK2, NMU, NODAL, NOS1, NOVA2, NQO2, NSUN7, OCIAD2, OCLN, OGDHL, OLFML2A, P2RY1, PAPLN, PAQR5, PATJ, PBX3, PCMTD1, PCSK1, PDK1, PHF11, PIM2, PLA2G2A, PLAAT3, PLP1, PLPP2, PLPPR5, PODXL, POU5F1, PPM1J, PPP1R16B, PPP2R2B, PPP2R2C, PRDM14, PYCARD, RAB11FIP4, RAB25, RAB38, RAB3B, RBM47, RET, RGL3, RHBDF1, RHBDF2, SACK1B, SACK1G, SCG3, SCNN1A, SEL1L3, SERPINE2, SH3GL3, SHFL, SKIL, SLC12A8, SLC22A15, SLC43A1, SLC47A1, SLC9A7, SLCO4A1, SLFN13, SMPDL3B, SNX16, SPINT1, SPINT2, SPMIP5, SPOCK1, SRD5A3, SRRM3, SSC4D, SSH3, STC2, STEAP2, STEAP3, STK32A, SUSD2, SYNE4, SYT13, SYT2, TAP1, TBC1D2, TBC1D8B, TESMIN, THBS2, TMBIM1, TMEM154, TMEM59L, TPD52, TPST2, TRAF3IP2, TRERF1, UGP2, UNC13A, VASH2, VAT1L, VLDLR, WIPF3, YBX2, YPEL3, ZDHHC22, ZNF677, ZNF836, ZSCAN10, ZYG11A
Column: mmc5.xlsx-kmeans_cluster7_dBase-gene_name

Genes (180): A4GALT, ABHD12B, ACTC1, ACTN3, ADAMTS19, ADCY2, ADCYAP1R1, ADM2, ALPK3, ANLN, AOX1, APOC1, ARHGAP36, ARHGAP45, ASS1, ATP1A3, ATP1B2, B4GALNT3, BAIAP2L1, BCAM, BST2, C1orf94, CA2, CACNA1A, CACNG7, CAPS2, CARD11, CD1D, CDC42BPG, CHAC1, CKMT1A, CKMT1B, CLDN10, CLDN19, CLDN6, CLU, CNN1, COL14A1, CORO2A, CTSC, DMKN, DMRTA1, DPP10, DPPA4, DTX1, DUSP5, EMB, ENO2, EPS8L2, F2RL1, FBXO2, FDXR, FGF19, FGF4, FIBCD1, FOXA2, FOXA3, FOXH1, FST, FXYD5, GABRB3, GAL, GALNT12, GATA4, GCA, GDAP1L1, GJA5, GLDC, GLMP, GNAO1, GPR158, GPR63, GPRC5B, GPRC5C, GRIK5, GRIN2A, HAS3, HPDL, HSPA12A, IGSF1, INPP5D, IRS4, IRX2, JADE2, JPH3, KCND1, KCNG1, KCNK5, KLF8, KREMEN2, KRT18, KRT19, KRT8, LAMA5, LDB2, LHFPL2, MAGI1, MAP3K9, MARK1, MATN3, MGST1, MTARC1, MYH14, NHERF1, NKX1-2, NPR1, NR6A1, NRARP, NRG1, NUAK2, OLFM1, PAWR, PCK2, PCYT1B, PDGFA, PELI2, PGM1, PLCB2, PPARGC1B, PPP1R3C, PPP4R4, PRICKLE3, PRSS12, PRSS8, PTGIS, PTP4A3, PTPN6, PTPRZ1, RAP1GAP2, RASL12, RIMS4, RTN4RL2, SACK1F, SACK1H, SELENOV, SEMA3G, SEMA5B, SERPINB9, SFRP1, SH2B3, SH2D4A, SLC1A2, SLC2A1, SLC2A14, SLC2A3, SLC38A5, SLC6A1, SLITRK4, SMTNL2, SPATA13, SPP1, ST8SIA3, TACR3, TCEAL2, TCF15, TEK, TESK2, TLCD1, TLL2, TMC6, TMEM132B, TNFRSF21, TOX2, TRIM71, TRPM3, TSTD1, TUBB2A, TUBB2B, TUNAR, UGT3A2, UPP1, USP44, UST, VRTN, VWA5A, VWDE, XKR7, ZFP42, ZIC3, ZNF600
Column: mmc5.xlsx-kmeans_cluster8_dBase-gene_id

Genes (179): A4GALT, ABHD12B, ACTC1, ACTN3, ADAMTS19, ADCY2, ADCYAP1R1, ADM2, ALPK3, ANLN, AOX1, APOC1, ARHGAP36, ARHGAP45, ASS1, ATP1A3, ATP1B2, B4GALNT3, BAIAP2L1, BCAM, BST2, C1orf94, CA2, CACNA1A, CACNG7, CAPS2, CARD11, CD1D, CDC42BPG, CHAC1, CKMT1A, CKMT1B, CLDN10, CLDN19, CLDN6, CLU, CNN1, COL14A1, CORO2A, CTSC, DMKN, DMRTA1, DPP10, DPPA4, DTX1, DUSP5, EMB, ENO2, EPS8L2, F2RL1, FBXO2, FDXR, FGF19, FGF4, FIBCD1, FOXA2, FOXA3, FOXH1, FST, FXYD5, GABRB3, GAL, GALNT12, GATA4, GCA, GDAP1L1, GJA5, GLDC, GLMP, GNAO1, GPR158, GPR63, GPRC5B, GPRC5C, GRIK5, GRIN2A, HAS3, HPDL, HSPA12A, IGSF1, INPP5D, IRS4, IRX2, JADE2, JPH3, KCND1, KCNG1, KCNK5, KLF8, KREMEN2, KRT18, KRT19, KRT8, LAMA5, LDB2, LHFPL2, MAGI1, MAP3K9, MARK1, MATN3, MGST1, MYH14, NHERF1, NKX1-2, NPR1, NR6A1, NRARP, NRG1, NUAK2, OLFM1, PAWR, PCK2, PCYT1B, PDGFA, PELI2, PGM1, PLCB2, PPARGC1B, PPP1R3C, PPP4R4, PRICKLE3, PRSS12, PRSS8, PTGIS, PTP4A3, PTPN6, PTPRZ1, RAP1GAP2, RASL12, RIMS4, RTN4RL2, SACK1F, SACK1H, SELENOV, SEMA3G, SEMA5B, SERPINB9, SFRP1, SH2B3, SH2D4A, SLC1A2, SLC2A1, SLC2A14, SLC2A3, SLC38A5, SLC6A1, SLITRK4, SMTNL2, SPATA13, SPP1, ST8SIA3, TACR3, TCEAL2, TCF15, TEK, TESK2, TLCD1, TLL2, TMC6, TMEM132B, TNFRSF21, TOX2, TRIM71, TRPM3, TSTD1, TUBB2A, TUBB2B, TUNAR, UGT3A2, UPP1, USP44, UST, VRTN, VWA5A, VWDE, XKR7, ZFP42, ZIC3, ZNF600
Column: mmc5.xlsx-kmeans_cluster8_dBase-gene_name

Genes (201): ABAT, ABCB1, ABCC2, ACADL, ACTG2, ADAMTS18, ADCY5, ADCY8, ALX4, AMER2, ANKS1A, ARHGEF28, ARHGEF37, ASCL2, ASXL3, BACE2, BACH2, BCL2, BMF, BMP6, BNC1, BOC, BSCL2, C14orf132, C2CD4A, CACNA1B, CACNA1E, CACNB4, CD34, CDH13, CDH20, CDH6, CGNL1, CHL1, CHRNA3, CLEC18A, CLIP4, CLSTN2, CLSTN3, CNTNAP4, CPNE2, CRHR1, CST3, DCC, DCN, DGKE, DOCK10, DPP4, ECEL1, EGFL6, EMID1, EN1, EPHA5, ERAP1, EYA2, FAM181B, FAT4, FBLN2, FCGR2A, FMN2, FOXD3, FRAS1, FREM1, FRMPD3, FYB2, FZD1, GALNT4, GCNT4, GDF10, GFRA1, GLB1L2, GNG4, GPR157, GRHL3, GUCY1A2, HACD2, HDC, HECTD2, HHIP, HNF1B, HOXA10, HOXA11, HOXA6, HOXC10, HOXC11, HOXC12, HOXD10, HOXD11, HOXD9, HS3ST2, HS3ST4, HS6ST2, IL32, ILDR2, JAG1, JAM2, KANK4, KAZALD1, KCNH1, KCNK10, KCNMB1, KCNMB4, KERA, KIRREL3, KISS1R, KLHL14, KLHL29, LAMA4, LIX1, LOC102724428, LRRC10B, LUM, LYPD1, LYPD6B, MAB21L2, MAF, MAGEB3, MAMLD1, MAPK4, MICAL2, MITF, MSI2, MUSTN1, MXD4, MYB, MYOF, NAV1, NDP, NEBL, NEUROG2, NEXMIF, NOG, NPTX2, NR0B1, NRCAM, NRG2, NTRK2, OAF, OTULINL, PAX3, PCDH7, PCDHAC1, PCSK6, PDE10A, PDE3A, PGCKA1, PHYHIPL, PLCE1, POU2F3, PRDM16, PRELP, PRICKLE1, PRMT8, PRRX1, PRSS56, PTPRR, RFX4, RGS4, RNF150, SCML4, SCRG1, SCUBE2, SEMA4F, SEMA6D, SFN, SIK1, SLC18A1, SLC24A2, SLC35F3, SMIM32, SOBP, SORBS2, SORCS3, SOX9, SPARC, SPARCL1, SPTB, SSBP2, STIMATE-MUSTN1, STK32C, SULF2, SULT1C4, SYNPR, TENT5C, TFAP2C, TGFB2, TGFBI, TLR4, TMCC3, TP73, TPD52L1, TRIM69, TRPA1, UGT8, VCAM1, VEGFD, VGF, ZFHX4, ZIC1, ZIC4, ZMAT4
Column: mmc5.xlsx-kmeans_cluster9_dBase-Unnamed_47

Genes (199): ABAT, ABCB1, ABCC2, ACADL, ACTG2, ADAMTS18, ADCY5, ADCY8, ALX4, AMER2, ANKS1A, ARHGEF28, ARHGEF37, ASCL2, ASXL3, BACE2, BACH2, BCL2, BMF, BMP6, BNC1, BOC, BSCL2, C14orf132, C2CD4A, CACNA1B, CACNA1E, CACNB4, CD34, CDH13, CDH20, CDH6, CGNL1, CHL1, CHRNA3, CLEC18A, CLIP4, CLSTN2, CLSTN3, CNTNAP4, CPNE2, CRHR1, CST3, DCC, DCN, DGKE, DOCK10, DPP4, ECEL1, EGFL6, EMID1, EN1, EPHA5, ERAP1, EYA2, FAM181B, FAT4, FBLN2, FCGR2A, FMN2, FOXD3, FRAS1, FREM1, FRMPD3, FYB2, FZD1, GALNT4, GCNT4, GDF10, GFRA1, GLB1L2, GNG4, GPR157, GRHL3, GUCY1A2, HACD2, HDC, HECTD2, HHIP, HNF1B, HOXA10, HOXA11, HOXA6, HOXC10, HOXC11, HOXC12, HOXD10, HOXD11, HOXD9, HS3ST2, HS3ST4, HS6ST2, IL32, ILDR2, JAG1, JAM2, KANK4, KAZALD1, KCNH1, KCNK10, KCNMB1, KCNMB4, KERA, KIRREL3, KISS1R, KLHL14, KLHL29, LAMA4, LIX1, LRRC10B, LUM, LYPD1, LYPD6B, MAB21L2, MAF, MAGEB3, MAMLD1, MAPK4, MICAL2, MITF, MSI2, MUSTN1, MXD4, MYB, MYOF, NAV1, NDP, NEBL, NEUROG2, NEXMIF, NOG, NPTX2, NR0B1, NRCAM, NRG2, NTRK2, OAF, OTULINL, PAX3, PCDH7, PCDHAC1, PCSK6, PDE10A, PDE3A, PGCKA1, PHYHIPL, PLCE1, POU2F3, PRDM16, PRELP, PRICKLE1, PRMT8, PRRX1, PRSS56, PTPRR, RFX4, RGS4, RNF150, SCML4, SCRG1, SCUBE2, SEMA4F, SEMA6D, SFN, SIK1, SLC18A1, SLC24A2, SLC35F3, SOBP, SORBS2, SORCS3, SOX9, SPARC, SPARCL1, SPTB, SSBP2, STIMATE-MUSTN1, STK32C, SULF2, SULT1C4, SYNPR, TENT5C, TFAP2C, TGFB2, TGFBI, TLR4, TMCC3, TP73, TPD52L1, TRIM69, TRPA1, UGT8, VCAM1, VEGFD, VGF, ZFHX4, ZIC1, ZIC4, ZMAT4
Column: mmc5.xlsx-kmeans_cluster9_dBase-Unnamed_48

Genes (124): ABTB3, ACSL4, ACTA1, APOL2, ARFGEF3, ARHGAP22, ARHGEF16, ART5, ATP8A1, B3GNT2, BLACAT1, BRINP1, CACNA2D1, CARD10, CCDC69, CD9, CDK18, CELSR2, CHRDL1, CLDN1, CNNM2, CRYBB1, CRYM, CTSH, CTSV, CX3CL1, CYRIA, DCLK1, DDAH1, DDR1, DNAH11, DOK5, EPB41L4A, EPB41L4B, ERBB3, EZR, FAM110C, FAM111A, FAM131B, FAM169A, FAM221A, FGFR2, FHDC1, FLT1, FOXI3, FZD5, FZD8, GAL3ST1, GALNT18, GALNT7, GATM, GCHFR, GPC4, GPR160, HLA-DRB1, HOOK1, INSR, KCNK1, KIAA0040, LCTL, LEMD1, LGALS3BP, LGR4, LPL, LZTS1, MAN1C1, MANSC1, MFAP3L, MMP15, MYO3A, MYO5C, NANOS1, NFASC, NFE2L3, NMNAT2, NPY1R, NRXN2, NWD2, P3H2, PAIP2B, PAPSS2, PDE9A, PGPEP1, PKDCC, PLA2G3, PLAU, PLBD1, PPP1R1A, PSME1, PXYLP1, RARRES2, RASGRP1, RASSF2, RAX, RFFL, RGS5, RHBDL3, RIPOR2, RNF175, SAMD12, SCHIP1, SCN5A, SFRP2, SGK1, SHD, SHISA9, SHISAL1, SLC19A3, SLC22A3, SLC38A4, SLC8A1, SLCO5A1, STK39, STOX2, TAPBP, TFPI2, THBS4, THSD7B, TRIM24, TTLL6, TUBA4A, VSNL1, ZFHX2, ZMAT1
Column: mmc5.xlsx-kmeans_cluster10_dBase-gene_id; mmc5.xlsx-kmeans_cluster10_dBase-gene_name

Genes (141): ADAMTS18, ADGRG5, ALX4, B3GALT2, B3GNT7, BEND4, BMP4, BNC1, C13orf42, C1QTNF7, C1orf94, C2CD4A, CALB1, CARD11, CBLC, CDA, CHRND, CLDN10, CLDN6, CLDN7, CLEC1A, CNMD, CNTNAP4, COL12A1, COL3A1, COL6A3, CPED1, CYP24A1, CYP2S1, DAZL, DCN, DLX5, DMKN, EMP1, EPHA1, EPHA8, ESRP1, EVX2, F2RL1, FAP, FEZF1, FOXA3, FOXH1, FUT2, GASK1B, GDF10, GDF3, GRB7, GUCY1A1, HDC, HHIP, HHLA1, HOXA10, HOXA11, HOXA13, HOXA5, HOXA6, HOXA9, HOXB13, HOXB6, HOXC10, HOXC11, HOXC12, HOXC13, HOXC6, HOXC9, HOXD10, HOXD11, HOXD12, HOXD13, HOXD9, HPN, IFI44L, INPP4B, KDF1, KERA, LCK, LHFPL4, LIX1, LMX1B, LRRN4CL, LUM, MAB21L2, MACC1, MARVELD2, MITF, MT1G, MUC3A, MYO16, NANOG, NANOGP8, NPR3, NTS, OAF, OLFML1, OR8S1, PAX3, PDE7B, PLA2G2A, PNPLA5, POU5F1, PRAC2, PRDM14, PRRX1, PRSS56, PRSS8, PTPRR, RASAL1, RBM47, RHOJ, SACK1F, SCGB3A2, SCNN1A, SCRG1, SGCD, SH2D3A, SLC17A9, SLC52A3, SRPX2, ST8SIA3, TBX15, TBX2, TCL1B, TDO2, TFAP2A, TFAP2B, TGFB2, TGFBI, TLR4, TMEM204, TRIML2, TUNAR, TWIST1, UNC13A, USP44, VRTN, WNT5A, ZFP42, ZIC1, ZIC4, ZSCAN10
Column: mmc3.xlsx-PCA1-Table_S2_List_of_genes_included_in_PCA1_and_PC2
Caption: and EPHA1, NC differentiation (BMP4, TWIST1, MITF, and TFAP2A/B) and posterior pattern specification (HOX(5–13)) (**Table S2**)  Table S2. List of top loading genes for PC1 and PC2

Genes (142): ADAMTS18, ADGRG5, ALX4, B3GALT2, B3GNT7, BEND4, BMP4, BNC1, C13orf42, C1QTNF7, C1orf94, C2CD4A, CALB1, CARD11, CBLC, CDA, CHRND, CLDN10, CLDN6, CLDN7, CLEC1A, CNMD, CNTNAP4, COL12A1, COL3A1, COL6A3, CPED1, CYP24A1, CYP2S1, DAZL, DCN, DLX5, DMKN, EMP1, EPHA1, EPHA8, ESRP1, EVX2, F2RL1, FAP, FEZF1, FOXA3, FOXH1, FUT2, GASK1B, GDF10, GDF3, GRB7, GUCY1A1, HDC, HHIP, HHLA1, HOXA10, HOXA11, HOXA13, HOXA5, HOXA6, HOXA9, HOXB13, HOXB6, HOXC10, HOXC11, HOXC12, HOXC13, HOXC6, HOXC9, HOXD10, HOXD11, HOXD12, HOXD13, HOXD9, HPN, ID1, IFI44L, INPP4B, KDF1, KERA, LCK, LHFPL4, LIX1, LMX1B, LRRN4CL, LUM, MAB21L2, MACC1, MARVELD2, MITF, MT1G, MUC3A, MYO16, NANOG, NANOGP8, NPR3, NTS, OAF, OLFML1, PAX3, PDE7B, PLA2G2A, PNPLA5, POU5F1, PRAC2, PRDM14, PRRX1, PRSS56, PRSS8, PTPRR, RASAL1, RBM47, RHOJ, SACK1F, SCGB3A2, SCNN1A, SCRG1, SGCD, SH2D3A, SLC17A9, SLC52A3, SMIM32, SRPX2, ST8SIA3, TBX15, TBX2, TCL1B, TDO2, TFAP2A, TFAP2B, TGFB2, TGFBI, TLR4, TMEM204, TRIML2, TUNAR, TWIST1, UNC13A, USP44, VRTN, WNT5A, ZFP42, ZIC1, ZIC4, ZSCAN10
Column: mmc3.xlsx-PCA1-Unnamed_1
Caption: and EPHA1, NC differentiation (BMP4, TWIST1, MITF, and TFAP2A/B) and posterior pattern specification (HOX(5–13)) (**Table S2**)  Table S2. List of top loading genes for PC1 and PC2

Genes (169): ADGRD1, ADM, AHR, AKR1C3, ALDH1A2, AMBN, ANKRD29, APELA, AREG, ATP1A2, B3GALT2, BARX2, BCL11A, BMP3, C7, CA4, CACNA2D3, CAVIN1, CDCP1, CDH1, CDH3, CDX1, CDX2, CHRM4, CLDN11, CLEC3A, CNTFR, COL10A1, COL6A6, COL8A2, CPA1, CRIPTO, CXCL14, DCX, DIPK1C, DLL1, DLL3, DLX1, DLX2, DLX5, DLX6, DMRT2, DPF3, EBF2, EDAR, EDNRA, EMP1, ENG, EVX2, FGF17, FGF19, FGF3, FGF7, FGF8, FLI1, FOXB1, FOXC1, FOXC2, FOXL1, FRZB, GAD1, GPNMB, GREB1L, GRIN3A, GRM4, HECW1, HES5, HES7, HOXA1, HOXA13, HOXA7, HOXB1, HOXB13, HOXB2, HOXB3, HOXB4, HOXB8, HOXB9, HOXC12, HOXC13, HOXC4, HOXC5, HOXC6, HOXC8, HOXC9, HOXD1, HOXD12, HOXD13, HOXD4, HOXD8, HRH1, HS3ST5, IFI44, IGDCC3, IGFBP3, IGFN1, ITGA11, KCNA1, KCTD12, KDR, KRT31, LBX1, LGALS3, LHX8, LHX9, LIN28A, MAB21L1, MAFB, MARVELD3, MEIS1, MEIS2, MIXL1, MNX1, NEUROG2, NFIX, NR6A1, NT5E, PAQR5, PAX2, PCDH8, PDE7B, PDYN, PDZD2, PHLDA1, PI15, PKD2L1, PLAC1, PLPP4, POU3F2, PRAC1, PRL, PRTG, PSTPIP1, PTHLH, PTPRT, RASGRF2, RBFOX1, RIPPLY1, RIPPLY2, RSPO2, RUNX1T1, RUNX3, SCGN, SFXN3, SGCD, SHISA2, SHISA3, SKAP1, SLC18A1, SLC7A14, SP8, SPOCK3, SYNPO2, TBX2, TBX6, TCERG1L, TFAP2B, TINAGL1, TMEM200A, TMEM215, TRABD2B, TRIM49B, TYRP1, URAD, VSTM2A, WIF1, WNT8A, ZBTB16, ZNF831
Column: mmc3.xlsx-PCA2-APLNR
Caption: and EPHA1, NC differentiation (BMP4, TWIST1, MITF, and TFAP2A/B) and posterior pattern specification (HOX(5–13)) (**Table S2**)  Table S2. List of top loading genes for PC1 and PC2

Genes (170): ADGRD1, ADM, AHR, AKR1C3, ALDH1A2, AMBN, ANKRD29, APELA, AREG, ATP1A2, B3GALT2, BARX2, BCL11A, BMP3, C7, CA4, CACNA2D3, CAVIN1, CDCP1, CDH1, CDH3, CDX1, CDX2, CHRM4, CLDN11, CLEC3A, CNTFR, COL10A1, COL6A6, COL8A2, CPA1, CRIPTO, CXCL14, DCX, DIPK1C, DLL1, DLL3, DLX1, DLX2, DLX5, DLX6, DMRT2, DPF3, EBF2, EDAR, EDNRA, EMP1, ENG, EVX2, FGF17, FGF19, FGF3, FGF7, FGF8, FLI1, FOXB1, FOXC1, FOXC2, FOXL1, FRZB, GAD1, GPNMB, GREB1L, GRIN3A, GRM4, HECW1, HES5, HES7, HOXA1, HOXA13, HOXA7, HOXB1, HOXB13, HOXB2, HOXB3, HOXB4, HOXB8, HOXB9, HOXC12, HOXC13, HOXC4, HOXC5, HOXC6, HOXC8, HOXC9, HOXD1, HOXD12, HOXD13, HOXD4, HOXD8, HRH1, HS3ST5, ID1, IFI44, IGDCC3, IGFBP3, IGFN1, ITGA11, KCNA1, KCTD12, KDR, KRT31, LBX1, LGALS3, LHX8, LHX9, LIN28A, MAB21L1, MAFB, MARVELD3, MEIS1, MEIS2, MIXL1, MNX1, NEUROG2, NFIX, NR6A1, NT5E, PAQR5, PAX2, PCDH8, PDE7B, PDYN, PDZD2, PHLDA1, PI15, PKD2L1, PLAC1, PLPP4, POU3F2, PRAC1, PRL, PRTG, PSTPIP1, PTHLH, PTPRT, RASGRF2, RBFOX1, RIPPLY1, RIPPLY2, RSPO2, RUNX1T1, RUNX3, SCGN, SFXN3, SGCD, SHISA2, SHISA3, SKAP1, SLC18A1, SLC7A14, SP8, SPOCK3, SYNPO2, TBX2, TBX6, TCERG1L, TFAP2B, TINAGL1, TMEM200A, TMEM215, TRABD2B, TRIM49B, TYRP1, URAD, VSTM2A, WIF1, WNT8A, ZBTB16, ZNF831
Column: mmc3.xlsx-PCA2-ENSG00000134817
Caption: and EPHA1, NC differentiation (BMP4, TWIST1, MITF, and TFAP2A/B) and posterior pattern specification (HOX(5–13)) (**Table S2**)  Table S2. List of top loading genes for PC1 and PC2

Paper: PMC9023813 (part 8 of 8)
